Gene lists read by software from the paper's tables and supplementary files (Rummagene). Names were converted to human gene symbols, whatever the organism studied; row order is not kept.

Genes (18): ATP5MC2, MT-ATP8, ATP5F1C, ATP5PD, ATP5MC1, ATP5PO, ATP5ME, ATP5F1A, ATP5F1D, ATP5F1B, ATP5MF, DMAC2L, ATP5PB, ATP5MG, MT-ATP6, ATP5F1E, ATP5MC3, ATP5PF
Column: 41598_2025_5179_MOESM13_ESM.xlsx-Supplementary_Table_3-Unnamed_1

Genes (5): UCP3, SLC25A14, UCP2, UCP1, SLC25A27
Column: 41598_2025_5179_MOESM13_ESM.xlsx-Supplementary_Table_3-Unnamed_2

Genes (57): NDUFA7, NDUFB8, NDUFS2, NDUFAF7, NDUFS1, NDUFA1, MT-ND6, NDUFB9, NDUFB11, NDUFS4, NDUFS3, NDUFA6, MT-ND5, TMEM186, NDUFB4, NDUFAB1, NDUFB6, MT-ND3, NDUFAF2, NDUFAF3, NDUFB10, NDUFB2, NDUFAF5, ACAD9, NDUFV1, NUBPL, NDUFB5, NDUFA2, NDUFAF6, ECSIT, NDUFS6, NDUFC2, TMEM126B, MT-ND1, NDUFB1, MT-ND2, NDUFS8, NDUFB3, NDUFA8, NDUFA10, NDUFS5, NDUFA11, NDUFA9, NDUFAF1, NDUFAF4, COA1, MT-ND4, NDUFV2, NDUFA5, NDUFS7, NDUFB7, NDUFA3, NDUFA12, TIMMDC1, NDUFV3, NDUFC1, NDUFA13
Column: 41598_2025_5179_MOESM13_ESM.xlsx-Supplementary_Table_3-Unnamed_4

Genes (9): GOT2, GOT1, SLC25A13, SLC25A22, SLC25A18, SLC25A12, MDH2, SLC25A11, MDH1
Column: 41598_2025_5179_MOESM13_ESM.xlsx-Supplementary_Table_3-Unnamed_5

Genes (6): PDHA1, DLAT, PDHB, DLD, PDHA2, PDHX
Column: 41598_2025_5179_MOESM13_ESM.xlsx-Supplementary_Table_3-Unnamed_6

Genes (16): PDHA1, PPARD, PDK2, PDK3, PDPR, PDK1, RXRA, PDP1, DLD, PDHA2, GSTZ1, PDHX, PDP2, PDHB, DLAT, PDK4
Column: 41598_2025_5179_MOESM13_ESM.xlsx-Supplementary_Table_3-Unnamed_7

Genes (20): SDHAF2, SIRT3, ACAT1, NFS1, ISCA1, SDHAF1, CSKMT, SDHA, IDH2, ISCU, SDHAF4, LYRM4, ACO2, SDHD, SDHC, FXN, SDHAF3, SDHB, ISCA2, CS
Column: 41598_2025_5179_MOESM13_ESM.xlsx-Supplementary_Table_3-Unnamed_9

Genes (12): CA5B, CA3, CA13, CA1, CA7, CA5A, CA12, CA14, CA9, CA2, CA4, CA6
Column: 41598_2025_5179_MOESM13_ESM.xlsx-Supplementary_Table_3-Unnamed_11

Genes (10): NUDT4, NUDT3, IP6K1, PPIP5K2, NUDT11, IP6K3, ITPK1, IPPK, PPIP5K1, NUDT10
Column: 41598_2025_5179_MOESM13_ESM.xlsx-Supplementary_Table_3-Unnamed_12

Genes (14): OCRL, MTMR9, IMPA2, MTMR7, INPP5A, INPP4A, INPP4B, INPP1, IMPA1, ISYNA1, INPP5B, INPP5J, SYNJ1, MIOX
Column: 41598_2025_5179_MOESM13_ESM.xlsx-Supplementary_Table_3-Unnamed_13

Genes (28): ITPKA, OCRL, PTEN, CALM1, PLCB4, INPP5D, PLCG2, PLCB3, ITPK1, INPP5J, CALM3, PLCD3, INPPL1, PLCH2, PLCD4, PLCG1, ITPKB, PLCB1, PLCD1, PLCZ1, PLCB2, INPP5B, CALM2, ITPKC, PLCH1, PLD4, SYNJ1, PLCE1
Column: 41598_2025_5179_MOESM13_ESM.xlsx-Supplementary_Table_3-Unnamed_15

Genes (30): GLRX, DTYMK, DCTD, AK5, TXN, DUT, AK6, GSR, NME1-NME2, NUDT13, RRM2B, AK8, NME1, AK9, CTPS1, CMPK1, TYMS, AK4, GUK1, AK2, DCTPP1, AK1, NME2, RRM1, NME3, TXNRD1, RRM2, NME4, CTPS2, AK7
Column: 41598_2025_5179_MOESM13_ESM.xlsx-Supplementary_Table_3-Unnamed_17

Genes (12): DPYS, UPP1, UPP2, DPYD, NT5M, NT5C3A, NT5E, NT5C1A, UPB1, TYMP, NT5C, AGXT2
Column: 41598_2025_5179_MOESM13_ESM.xlsx-Supplementary_Table_3-Unnamed_18

Genes (7): NUDT16, NUDT9, NUDT15, ADPRM, NUDT18, NUDT5, NUDT1
Column: 41598_2025_5179_MOESM13_ESM.xlsx-Supplementary_Table_3-Unnamed_19

Genes (8): ENTPD8, ENTPD1, ENTPD7, ENTPD4, ENTPD2, ENTPD3, ENTPD6, ENTPD5
Column: 41598_2025_5179_MOESM13_ESM.xlsx-Supplementary_Table_3-Unnamed_20

Genes (11): IMPDH2, GART, IMPDH1, ADSS1, PPAT, PFAS, PAICS, GMPS, ATIC, ADSS2, ADSL
Column: 41598_2025_5179_MOESM13_ESM.xlsx-Supplementary_Table_3-Unnamed_22

Genes (11): TK1, TK2, TYMP, UPP2, DCK, PUDP, UCKL1, UPP1, UCK1, CDA, UCK2
Column: 41598_2025_5179_MOESM13_ESM.xlsx-Supplementary_Table_3-Unnamed_23

Genes (13): ADA, HPRT1, GMPR, AMPD3, APRT, DGUOK, AMPD1, MAPDA, AMPD2, DCK, ADK, GMPR2, PNP
Column: 41598_2025_5179_MOESM13_ESM.xlsx-Supplementary_Table_3-Unnamed_24

Genes (5): PRKACB, MLXIPL, PFKFB1, PRKACG, PRKACA
Column: 41598_2025_5179_MOESM13_ESM.xlsx-Supplementary_Table_3-Unnamed_25

Genes (17): PRKAR2B, PRKAR2A, PRKACA, ADCY6, ADCY3, GNAS, ADCY7, ADCY9, ADCY2, ADCY4, PRKAR1A, ADCY8, ADCY1, PRKACG, PRKACB, PRKAR1B, ADCY5
Column: 41598_2025_5179_MOESM13_ESM.xlsx-Supplementary_Table_3-Unnamed_26

Genes (8): PRKAA2, PRKAB2, PRKAG2, ADIPOR1, MLXIPL, ADIPOR2, STK11, ADIPOQ
Column: 41598_2025_5179_MOESM13_ESM.xlsx-Supplementary_Table_3-Unnamed_27

Genes (8): ACLY, ACACB, MLXIPL, AGPAT1, PKLR, FASN, MLX, ACACA
Column: 41598_2025_5179_MOESM13_ESM.xlsx-Supplementary_Table_3-Unnamed_29

Genes (7): PPP2CB, PPP2R1B, PFKFB1, MLXIPL, PPP2R1A, PPP2CA, PPP2R5D
Column: 41598_2025_5179_MOESM13_ESM.xlsx-Supplementary_Table_3-Unnamed_30

Genes (42): ITPR2, GNGT2, PRKAR1B, ADCY8, KCNS3, GNB1, ITPR3, GNG5, GNG7, GNG2, KCNB1, KCNG2, GNB2, GNGT1, PRKACG, PRKAR2B, GNG4, IQGAP1, GNG13, KCNC2, GNG10, PRKAR2A, ADCY5, GNG11, GNB4, ITPR1, RAPGEF3, PRKAR1A, GNG8, ADCY6, GNG12, GNB5, GNB3, RAPGEF4, GLP1R, AKAP5, GCG, GNG3, GNAS, PRKACB, RAP1A, PRKACA
Column: 41598_2025_5179_MOESM13_ESM.xlsx-Supplementary_Table_3-Unnamed_31

Genes (10): PLCB3, CHRM3, PLCB1, MARCKS, GNA14, GNA11, PRKCA, GNAQ, PLCB2, GNA15
Column: 41598_2025_5179_MOESM13_ESM.xlsx-Supplementary_Table_3-Unnamed_32

Genes (28): ADRA2A, CACNB2, GNB2, GNG5, CACNA1C, GNG11, CACNB3, ADCY6, ADCY5, GNAI2, GNB1, GNG7, GNG4, GNG3, GNGT2, GNB3, CACNA2D2, GNG2, GNG10, GNGT1, GNAI1, GNG12, ADRA2C, GNB5, CACNA1D, GNG13, GNB4, GNG8
Column: 41598_2025_5179_MOESM13_ESM.xlsx-Supplementary_Table_3-Unnamed_33

Genes (8): PLCB2, GNA15, GNA11, PLCB1, PLCB3, FFAR1, GNAQ, GNA14
Column: 41598_2025_5179_MOESM13_ESM.xlsx-Supplementary_Table_3-Unnamed_35

Genes (14): FECH, UROS, HMBS, ALAS1, FLVCR1, COX15, UROD, PPOX, ALAD, COX10, ALAS2, ABCG2, CPOX, ALB
Column: 41598_2025_5179_MOESM13_ESM.xlsx-Supplementary_Table_3-Unnamed_36

Genes (15): ABCC1, ABCC2, FABP1, BLVRA, GSTA1, HMOX2, UGT1A4, ALB, SLCO1B1, ABCG2, UGT1A1, SLCO1B3, HMOX1, SLCO2B1, BLVRB
Column: 41598_2025_5179_MOESM13_ESM.xlsx-Supplementary_Table_3-Unnamed_37

Genes (10): PRSS1, CTRB2, CTRB1, ABCD4, CUBN, PRSS3, AMN, CBLIF, TCN1, LMBRD1
Column: 41598_2025_5179_MOESM13_ESM.xlsx-Supplementary_Table_3-Unnamed_38

Genes (8): ABCD4, LRP2, TCN1, ABCC1, TCN2, CD320, LDLRAP1, LMBRD1
Column: 41598_2025_5179_MOESM13_ESM.xlsx-Supplementary_Table_3-Unnamed_39

Genes (7): MMAB, MTR, MMACHC, MMUT, MTRR, MMADHC, MMAA
Column: 41598_2025_5179_MOESM13_ESM.xlsx-Supplementary_Table_3-Unnamed_40

Genes (17): ALDH1L2, DHFR2, DHFR, MTHFD2, SLC25A32, SHMT1, SHMT2, MTHFR, MTHFS, FPGS, SLC46A1, ALDH1L1, MTHFD1L, FOLR2, MTHFD1, SLC19A1, MTHFD2L
Column: 41598_2025_5179_MOESM13_ESM.xlsx-Supplementary_Table_3-Unnamed_41

Genes (11): SLC5A6, PCCA, BTD, PDZD11, PC, MCCC2, HLCS, MCCC1, ACACA, ACACB, PCCB
Column: 41598_2025_5179_MOESM13_ESM.xlsx-Supplementary_Table_3-Unnamed_42

Genes (19): PARP4, PARP10, PARP6, PARP8, SLC22A13, NAMPT, SLC5A8, NUDT12, PARP9, NAXD, PARP14, PARP16, RNLS, CYP8B1, PTGS2, PTGIS, NAXE, NAPRT, NNMT
Column: 41598_2025_5179_MOESM13_ESM.xlsx-Supplementary_Table_3-Unnamed_43

Genes (5): TPK1, SLC19A2, SLC25A19, SLC19A3, THTPA
Column: 41598_2025_5179_MOESM13_ESM.xlsx-Supplementary_Table_3-Unnamed_44

Genes (8): CYB5A, SLC23A1, GSTO1, GSTO2, CYB5R3, SLC2A3, SLC23A2, SLC2A1
Column: 41598_2025_5179_MOESM13_ESM.xlsx-Supplementary_Table_3-Unnamed_45

Genes (7): SLC52A2, SLC52A3, ENPP1, RFK, ACP5, SLC52A1, FLAD1
Column: 41598_2025_5179_MOESM13_ESM.xlsx-Supplementary_Table_3-Unnamed_46

Genes (8): PPCS, PANK1, COASY, PANK3, PANK2, PANK4, SLC25A16, PPCDC
Column: 41598_2025_5179_MOESM13_ESM.xlsx-Supplementary_Table_3-Unnamed_47

Genes (6): MOCS1, GPHN, MOCS2, MOCS3, NFS1, MOCOS
Column: 41598_2025_5179_MOESM13_ESM.xlsx-Supplementary_Table_3-Unnamed_48

Genes (44): APOM, RBP2, APOA1, GPC2, SDC4, AKR1C4, TTR, BCO1, LPL, APOA2, LRP10, APOC2, PNLIP, AGRN, SDC3, LRP12, PLB1, AKR1C3, LRP8, LRP2, GPC5, CLPS, GPC4, SDC2, RBP4, APOE, LDLR, LRP1, RDH11, RETSAT, RBP1, GPC6, LRAT, GPIHBP1, APOC3, APOB, GPC1, AKR1B10, BCO2, GPC3, APOA4, SDC1, HSPG2, AKR1C1
Column: 41598_2025_5179_MOESM13_ESM.xlsx-Supplementary_Table_3-Unnamed_52

Genes (12): CALM2, GCH1, SPR, HSP90AA1, CALM1, NOS3, AKT1, CALM3, GCHFR, PTS, PRKG2, DHFR
Column: 41598_2025_5179_MOESM13_ESM.xlsx-Supplementary_Table_3-Unnamed_53

Genes (8): COQ7, COQ2, COQ3, PDSS1, COQ9, COQ5, PDSS2, COQ6
Column: 41598_2025_5179_MOESM13_ESM.xlsx-Supplementary_Table_3-Unnamed_54

Genes (13): CAV1, HSP90AA1, DDAH2, ZDHHC21, CALM1, NOS3, AKT1, SPR, CYGB, DDAH1, CALM2, CALM3, LYPLA1
Column: 41598_2025_5179_MOESM13_ESM.xlsx-Supplementary_Table_3-Unnamed_56

Genes (5): NOSTRIN, CAV1, NOS3, WASL, DNM2
Column: 41598_2025_5179_MOESM13_ESM.xlsx-Supplementary_Table_3-Unnamed_57

Genes (14): MAT1A, MAT2A, COMT, GSTO1, HEMK2, MAT2B, AHCY, MTR, TPMT, NNMT, MTRR, TRMT112, AS3MT, CYP1A2
Column: 41598_2025_5179_MOESM13_ESM.xlsx-Supplementary_Table_3-Unnamed_59

Genes (6): PAPSS1, SLC26A2, SLC26A1, SLC35B2, PAPSS2, SLC35B3
Column: 41598_2025_5179_MOESM13_ESM.xlsx-Supplementary_Table_3-Unnamed_61

Genes (8): GLYATL1, GLYATL2, ACSM2B, GLYATL3, ACSM4, ACSM2A, ACSM5, GLYAT
Column: 41598_2025_5179_MOESM13_ESM.xlsx-Supplementary_Table_3-Unnamed_62

Genes (6): ACSM1, ACSM2B, GLYATL2, GLYATL3, GLYAT, GLYATL1
Column: 41598_2025_5179_MOESM13_ESM.xlsx-Supplementary_Table_3-Unnamed_63

Genes (12): CHAC1, GGT5, CHAC2, GGCT, GGT7, CNDP2, GCLC, GSS, OPLAH, GCLM, GGT1, GGT6
Column: 41598_2025_5179_MOESM13_ESM.xlsx-Supplementary_Table_3-Unnamed_66

Genes (6): CYP26C1, CYP2R1, CYP26A1, CYP26B1, CYP27B1, CYP24A1
Column: 41598_2025_5179_MOESM13_ESM.xlsx-Supplementary_Table_3-Unnamed_70

Genes (15): CYP4F3, CYP4F22, CYP4A11, CYP2B6, CYP2F1, CYP4F2, CYP2J2, CYP4A22, CYP2D6, CYP4F12, CYP4F8, CYP4B1, CYP2A13, CYP4F11, CYP2A7
Column: 41598_2025_5179_MOESM13_ESM.xlsx-Supplementary_Table_3-Unnamed_71

Genes (12): CYP4A22, CYP3A43, CYP2W1, CYP2S1, CYP4B1, CYP4F11, CYP4F22, CYP4F3, CYP2D6, CYP4F2, CYP2U1, CYP4A11
Column: 41598_2025_5179_MOESM13_ESM.xlsx-Supplementary_Table_3-Unnamed_72

Genes (12): CYP4F8, CYP4A11, CYP4B1, CYP4A22, CYP4F3, TBXAS1, CYP4F11, CYP8B1, CYP4F2, CYP4F22, CYP4F12, PTGIS
Column: 41598_2025_5179_MOESM13_ESM.xlsx-Supplementary_Table_3-Unnamed_74

Genes (11): CYP2F1, CYP2C19, CYP2D6, CYP2S1, CYP2C8, CYP2A6, CYP2B6, CYP2C9, CYP2E1, CYP2A13, CYP2A7
Column: 41598_2025_5179_MOESM13_ESM.xlsx-Supplementary_Table_3-Unnamed_76

Genes (12): ADH1C, ACSS2, ADH6, ADH5, ADH4, ALDH1A1, ADH1B, ADH7, ADH1A, ALDH2, ALDH1B1, ACSS1
Column: 41598_2025_5179_MOESM13_ESM.xlsx-Supplementary_Table_3-Unnamed_78

Genes (7): HSP90AB1, PTGES3, AHRR, AIP, ARNT, ARNT2, AHR
Column: 41598_2025_5179_MOESM13_ESM.xlsx-Supplementary_Table_3-Unnamed_79

Genes (19): ACY1, DPEP1, AKR7A3, MGST3, AKR7A2, MGST1, DPEP2, GGT1, ACY3, AKR7L, CYP1A2, CYP2A13, GGT5, MGST2, CYP3A5, DPEP3, GGT7, GGT6, CYP3A4
Column: 41598_2025_5179_MOESM13_ESM.xlsx-Supplementary_Table_3-Unnamed_80

Genes (13): CIAPIN1, RTEL1, CIAO1, MMS19, NDOR1, ERCC2, BRIP1, NUBP2, POLD1, NUBP1, ABCB7, CIAO2B, CIAO3
Column: 41598_2025_5179_MOESM13_ESM.xlsx-Supplementary_Table_3-Unnamed_81

Genes (28): PLA2G4C, PNPLA8, JMJD7-PLA2G4B, PLA2G4E, MBOAT2, LPCAT1, PLA2G12A, PLA2G2E, PLA2G6, PLB1, PLA2R1, PLAAT3, PLA2G10, PLA2G2D, PLA2G4D, PLA2G4B, PLA2G4F, PLA2G5, PLA2G1B, TMEM86B, LPCAT3, PLA2G4A, LPCAT4, LPCAT2, PLA2G2F, PLA2G2A, PLA2G3, PLBD1
Column: 41598_2025_5179_MOESM13_ESM.xlsx-Supplementary_Table_3-Unnamed_82

Genes (6): HADHB, HADHA, LCLAT1, TAFAZZIN, PLA2G4A, PLA2G6
Column: 41598_2025_5179_MOESM13_ESM.xlsx-Supplementary_Table_3-Unnamed_83

Genes (23): PLA2G5, PLA1A, PLA2G2D, PLA2G4B, LPCAT3, OSBPL10, PLA2G4E, LPCAT4, PLA2G10, PLA2R1, PLA2G4D, PLA2G4F, MBOAT1, PLA2G2E, PLA2G12A, PLA2G2F, OSBPL5, JMJD7-PLA2G4B, OSBPL8, PLA2G1B, PLA2G2A, PLA2G4A, PLAAT3
Column: 41598_2025_5179_MOESM13_ESM.xlsx-Supplementary_Table_3-Unnamed_84

Genes (30): PLA2G2F, PLAAT4, MBOAT2, PLA2G3, PLA2R1, PLA2G2E, LPCAT4, PLA2G4A, PLA2G5, PLA2G1B, PLAAT2, LPCAT3, PLA2G4C, PNPLA8, PLA2G4E, JMJD7-PLA2G4B, PLAAT5, PLA2G4F, PLAAT3, PLA2G12A, MBOAT1, PLA2G4D, PLA2G2A, ABHD4, PLAAT1, PLA2G10, PLA2G2D, PLA2G4B, PLA2G6, PLBD1
Column: 41598_2025_5179_MOESM13_ESM.xlsx-Supplementary_Table_3-Unnamed_85

Genes (7): DGAT2L6, MGLL, PNPLA3, DGAT2, PNPLA2, DGAT1, AWAT2
Column: 41598_2025_5179_MOESM13_ESM.xlsx-Supplementary_Table_3-Unnamed_86

Genes (17): PLA2G10, PLA2G2F, PLAAT3, PLA2G12A, PLA2G2D, PLA2G2E, PLBD1, PLA2G1B, PLA2G4A, PLA2G4E, PLA2G5, PLA2R1, PLA2G4F, PLA2G4D, PLA2G2A, PLA2G4C, MBOAT7
Column: 41598_2025_5179_MOESM13_ESM.xlsx-Supplementary_Table_3-Unnamed_87

Genes (19): PLA2G3, PLA2G4D, PLA2R1, PLA2G4A, CRLS1, PLA2G4B, LPCAT1, PLA2G12A, PLA2G4F, LPGAT1, PLA2G2F, LPCAT4, PLA2G10, PLA2G5, PLA2G2E, JMJD7-PLA2G4B, PLA2G1B, PLA2G2D, PLA2G2A
Column: 41598_2025_5179_MOESM13_ESM.xlsx-Supplementary_Table_3-Unnamed_88

Genes (10): PLBD1, PLA2G4B, PLA2G4A, GPCPD1, PLA2G4D, PLA2G4C, PLA2G4F, JMJD7-PLA2G4B, PLA2G4E, PLA2G15
Column: 41598_2025_5179_MOESM13_ESM.xlsx-Supplementary_Table_3-Unnamed_91

Genes (8): PTPMT1, PLD1, PLD3, CDS2, PLD6, PGS1, PLD4, PLD2
Column: 41598_2025_5179_MOESM13_ESM.xlsx-Supplementary_Table_3-Unnamed_92

Genes (40): LIPH, MIGA2, AGPAT1, PLA2G4B, PLA2G12A, PLA2G2D, AGPAT3, PLA2G10, MIGA1, PLA2G4A, GPD1, LIPI, PLA2G2A, PLA2G1B, PLD1, ALPI, JMJD7-PLA2G4B, ACP6, GPD2, AGPAT2, AGPAT4, GPAT2, LCLAT1, GPAM, PLD6, PLA2G2E, LPCAT1, GNPAT, LPCAT4, PLA2G2F, PLA2R1, GPAT3, GPAT4, PLA2G5, AGPAT5, DDHD2, GPD1L, DDHD1, PLD2, PLA2G4D
Column: 41598_2025_5179_MOESM13_ESM.xlsx-Supplementary_Table_3-Unnamed_94

Genes (28): PCYT1A, CHKA, CHAT, CHKB, LPIN1, SLC44A1, BCHE, LPIN2, PHOSPHO1, SLC44A5, CSNK2B, CEPT1, MFSD2A, CSNK2A1, LPIN3, ACHE, STARD7, LPCAT1, SLC44A3, PCYT1B, ABHD3, SLC44A2, STARD10, PCTP, SLC44A4, CHPT1, CSNK2A2, PEMT
Column: 41598_2025_5179_MOESM13_ESM.xlsx-Supplementary_Table_3-Unnamed_95

Genes (13): ETNPPL, LPIN1, LPIN3, CEPT1, CHKB, PISD, ETNK2, LPIN2, CHKA, SELENOI, ETNK1, PCYT2, PHOSPHO1
Column: 41598_2025_5179_MOESM13_ESM.xlsx-Supplementary_Table_3-Unnamed_97

Genes (5): PITPNM1, CDS1, CDIPT, PITPNM3, PITPNM2
Column: 41598_2025_5179_MOESM13_ESM.xlsx-Supplementary_Table_3-Unnamed_98

Genes (5): PI4K2B, MTMR2, PI4KA, SACM1L, SBF1
Column: 41598_2025_5179_MOESM13_ESM.xlsx-Supplementary_Table_3-Unnamed_99

Genes (53): PI4K2A, PLEKHA2, PIP4K2C, PLEKHA8, PIK3C2A, MTMR8, INPP5J, PIP5K1C, PLEKHA3, INPP4A, INPPL1, SYNJ1, PTPN13, INPP4B, OCRL, PIP4K2A, PIK3C2B, MTMR1, PLEKHA4, PIK3CA, INPP5K, PIK3R5, PLEKHA6, PIK3CD, MTMR3, MTMR14, PIK3CB, PIP5K1B, ARF1, SBF2, PIP5K1A, RAB4A, PLEKHA1, PIK3R3, PIK3CG, PTEN, PIK3R1, RUFY1, MTMR9, MTM1, RAB5A, INPP5D, PIK3R2, SYNJ2, RAB14, PLEKHA5, PI4K2B, PIK3R6, PIP4K2B, PIK3C2G, MTMR2, MTMR6, BMX
Column: 41598_2025_5179_MOESM13_ESM.xlsx-Supplementary_Table_3-Unnamed_100

Genes (18): PI4KA, ARF3, PI4KB, PIK3C2A, PIK3C3, SACM1L, PIK3R4, FIG4, TPTE2, INPP5E, ARF1, TPTE, PI4K2A, PI4K2B, OCRL, VAC14, PIK3C2G, PIKFYVE
Column: 41598_2025_5179_MOESM13_ESM.xlsx-Supplementary_Table_3-Unnamed_101

Genes (16): INPP5F, MTMR10, PIK3C2A, MTMR4, VAC14, MTMR2, PIK3C3, PI4K2B, FIG4, INPP4B, MTM1, PIKFYVE, PIK3R4, INPP4A, PI4K2A, MTMR12
Column: 41598_2025_5179_MOESM13_ESM.xlsx-Supplementary_Table_3-Unnamed_102

Genes (11): FIG4, VAC14, MTMR9, MTMR7, MTMR2, PIK3R4, MTMR4, MTM1, PIK3C3, PIK3C2A, PIKFYVE
Column: 41598_2025_5179_MOESM13_ESM.xlsx-Supplementary_Table_3-Unnamed_103

Genes (7): GDE1, ENPP6, GDPD3, GDPD1, GDPD5, PNPLA6, PNPLA7
Column: 41598_2025_5179_MOESM13_ESM.xlsx-Supplementary_Table_3-Unnamed_104

Genes (117): NRF1, CDK19, MED17, TXNRD1, NCOA3, NCOR1, PPARGC1B, MED23, MED29, NR1H3, AGT, SULT2A1, NCOA6, MED26, PPARG, BMAL1, SREBF2, GLIPR1, HMGCS2, MED24, APOA1, SP1, PPARA, MED20, MED25, CDK8, MED30, MED18, MED4, UGT1A9, THRAP3, NPAS2, SREBF1, AHRR, HELZ2, HMGCS1, MED13, ANKRD1, NCOA2, SLC27A1, ACSL1, MED19, ESRRA, SMARCD3, TGS1, MTF1, MED1, PEX11A, MED11, MED6, RGL1, FABP1, MED16, NFYA, GPS2, FDFT1, TNFRSF21, CYP7A1, TIAM2, G0S2, CD36, MED21, AHR, MED8, CARM1, APOA2, FAM120B, ABCA1, HDAC3, FADS1, RXRA, MED9, ACOX1, PPARGC1A, ANGPTL4, ARNT2, MED7, CREBBP, NCOA1, CCNC, TRIB3, MED22, CPT2, MED13L, NCOR2, MED12, TBL1XR1, ARNT, NFYB, NR1H2, MED27, ABCB4, MED14, NR1D1, MED31, ALAS1, NR1H4, TBL1X, GRHL1, APOA5, MED28, HMGCR, CPT1A, RORA, ME1, PLIN2, EP300, FHL2, NFYC, CYP1A1, CLOCK, MED15, ACADM, MED10, RXRB, CYP4A11, CHD9
Column: 41598_2025_5179_MOESM13_ESM.xlsx-Supplementary_Table_3-Unnamed_106

Genes (44): SPTSSB, SGPP2, OSBP, SPTLC1, SAMD8, ACER3, KDSR, SGPL1, CERS5, SGMS2, ACER2, CERS2, SPTLC3, CERS3, CERS6, ORMDL2, ALDH3B1, ORMDL3, SGMS1, PRKD3, PLPP3, DEGS2, CSNK1G2, ACER1, CERS1, SPTSSA, ALDH3A2, PRKD1, SPNS2, VAPA, VAPB, SPHK1, PPM1L, CERT1, PLPP1, SPTLC2, PRKD2, CERS4, PLPP2, SPHK2, FA2H, SGPP1, ORMDL1, DEGS1
Column: 41598_2025_5179_MOESM13_ESM.xlsx-Supplementary_Table_3-Unnamed_107

Genes (19): B3GALNT1, B4GALT5, FUT1, ST3GAL3, CERK, B3GALT4, FUT2, ST6GALNAC5, B4GALNT1, UGT8, ST3GAL2, B4GALT6, ST3GAL5, ST8SIA5, UGCG, B3GNT5, GAL3ST1, A4GALT, ST6GALNAC6
Column: 41598_2025_5179_MOESM13_ESM.xlsx-Supplementary_Table_3-Unnamed_108

Genes (39): SMPD1, ENPP7, GLB1L2, ARSD, SMPD3, NEU1, M6PR, SUMF2, ARSJ, ARSB, HEXA, SMPD4, GBA1, ARSK, CTSA, SMPD2, GLA, ARSL, STS, SUMF1, GLB1L3, NEU3, ARSG, ASAH1, GLB1L, GBA2, GBA3, NEU2, ASAH2, ARSI, GALC, NEU4, ARSH, GM2A, GLB1, ARSF, HEXB, PSAP, ARSA
Column: 41598_2025_5179_MOESM13_ESM.xlsx-Supplementary_Table_3-Unnamed_109

Genes (12): PLPP1, ALDH3A2, ALDH3B2, ACER1, PLPP2, ACER3, ACER2, SGPP2, SGPL1, ALDH3B1, PLPP3, SGPP1
Column: 41598_2025_5179_MOESM13_ESM.xlsx-Supplementary_Table_3-Unnamed_110

Genes (8): ACSS3, ACAT1, BDH2, AACS, HMGCS2, HMGCLL1, BDH1, HMGCL
Column: 41598_2025_5179_MOESM13_ESM.xlsx-Supplementary_Table_3-Unnamed_112

Genes (42): HELZ2, SREBF2, HMGCS1, TBL1X, NFYC, SCD, TGS1, NCOA1, FASN, LSS, CREBBP, TBL1XR1, FDFT1, MVD, GPAM, NCOA6, MED1, NCOA2, FDPS, IDI1, CYP51A1, CARM1, HMGCR, SP1, SREBF1, ELOVL6, DHCR7, NFYB, SMARCD3, GGPS1, PPARA, RXRA, MTF1, CHD9, TM7SF2, SQLE, NFYA, ACACA, MVK, ACACB, PMVK, SC5D
Column: 41598_2025_5179_MOESM13_ESM.xlsx-Supplementary_Table_3-Unnamed_115

Genes (18): NR1H4, FABP6, SLC10A1, STARD5, NCOA2, SLCO1B3, SLC27A5, RXRA, ABCB11, SLC10A2, SLC51A, NCOA1, ALB, SLCO1B1, ABCC3, BAAT, SLC51B, SLCO1A2
Column: 41598_2025_5179_MOESM13_ESM.xlsx-Supplementary_Table_3-Unnamed_117

Genes (24): ACOX2, BAAT, NR1H4, CYP27A1, AKR1C1, ACOT8, SLC27A2, CYP7B1, CYP7A1, ABCB11, HSD17B4, SLC27A5, HSD3B7, SCP2, CYP8B1, RXRA, PTGIS, AKR1C4, NCOA1, NCOA2, AKR1C2, AKR1D1, AKR1C3, AMACR
Column: 41598_2025_5179_MOESM13_ESM.xlsx-Supplementary_Table_3-Unnamed_118

Genes (14): CYP27A1, SLC27A2, CYP46A1, SLC27A5, AKR1D1, CYP39A1, CYP8B1, AKR1C2, AKR1C3, AKR1C1, HSD3B7, PTGIS, AMACR, AKR1C4
Column: 41598_2025_5179_MOESM13_ESM.xlsx-Supplementary_Table_3-Unnamed_119

Genes (15): AKR1C1, HSD3B7, CYP27A1, NCOA1, NCOA2, NR1H4, AKR1C2, PTGIS, CYP7A1, AKR1D1, AKR1C3, CYP8B1, AKR1C4, RXRA, CYP7B1
Column: 41598_2025_5179_MOESM13_ESM.xlsx-Supplementary_Table_3-Unnamed_120

Genes (11): CYP17A1, LHB, HSD3B1, CGA, HSD3B2, SRD5A1, HSD17B3, SRD5A3, HSD17B12, SRD5A2, POMC
Column: 41598_2025_5179_MOESM13_ESM.xlsx-Supplementary_Table_3-Unnamed_121

Genes (6): HSD17B1, HSD17B14, HSD17B11, AKR1B15, HSD17B2, CYP19A1
Column: 41598_2025_5179_MOESM13_ESM.xlsx-Supplementary_Table_3-Unnamed_122

Genes (6): HSD3B2, CGA, LHB, HSD3B1, CYP21A2, CYP11B2
Column: 41598_2025_5179_MOESM13_ESM.xlsx-Supplementary_Table_3-Unnamed_123

Genes (10): CYP17A1, HSD3B1, CYP11B2, HSD11B1, HSD3B2, POMC, SERPINA6, CYP21A2, CYP11B1, HSD11B2
Column: 41598_2025_5179_MOESM13_ESM.xlsx-Supplementary_Table_3-Unnamed_124

Genes (12): STAR, TSPOAP1, STARD6, FDX1, STARD3, FDX2, CYP11A1, STARD3NL, STARD4, AKR1B1, TSPO, FDXR
Column: 41598_2025_5179_MOESM13_ESM.xlsx-Supplementary_Table_3-Unnamed_125

Genes (12): PIAS4, GC, LRP2, CYP27B1, VDR, LDLRAP1, LGMN, UBE2I, CYP2R1, CUBN, SUMO2, CYP24A1
Column: 41598_2025_5179_MOESM13_ESM.xlsx-Supplementary_Table_3-Unnamed_126

Genes (6): FITM1, CIDEA, HSD17B13, CIDEC, HILPDA, FITM2
Column: 41598_2025_5179_MOESM13_ESM.xlsx-Supplementary_Table_3-Unnamed_127

Genes (14): THRSP, PRKAA2, MID1IP1, SLC22A5, RXRA, PRKAG2, CPT1A, PRKAB2, ACACA, SLC25A20, CPT1B, CPT2, PPARD, ACACB
Column: 41598_2025_5179_MOESM13_ESM.xlsx-Supplementary_Table_3-Unnamed_128

Genes (8): ABCD1, ELOVL3, ACSL1, ELOVL2, ELOVL5, ELOVL1, FADS1, FADS2
Column: 41598_2025_5179_MOESM13_ESM.xlsx-Supplementary_Table_3-Unnamed_129

Genes (13): HSD17B4, SCP2, ELOVL5, ELOVL3, ACOT8, ACOX1, ACAA1, FADS2, ELOVL2, ACSL1, FADS1, ABCD1, ELOVL1
Column: 41598_2025_5179_MOESM13_ESM.xlsx-Supplementary_Table_3-Unnamed_130

Genes (8): CYP2C9, CYP1A1, EPHX2, CYP2C19, CYP2C8, CYP1B1, CYP1A2, CYP2J2
Column: 41598_2025_5179_MOESM13_ESM.xlsx-Supplementary_Table_3-Unnamed_131

Genes (9): ALOX5, PON3, GPX2, LTC4S, GPX1, ALOX5AP, PON2, PON1, GPX4
Column: 41598_2025_5179_MOESM13_ESM.xlsx-Supplementary_Table_3-Unnamed_132

Genes (21): CYP4F11, GGT5, LTA4H, GGT1, DPEP2, ALOX5AP, CYP4F2, PTGR1, CYP4B1, LTC4S, ALOX15, CYP4F3, ABCC1, CYP4F22, DPEP3, ALOX5, CYP4F8, MAPKAPK2, DPEP1, CYP4A22, CYP4A11
Column: 41598_2025_5179_MOESM13_ESM.xlsx-Supplementary_Table_3-Unnamed_133

Genes (7): ALOX15, GPX2, GPX1, GPX4, ALOX12, ALOX12B, ALOXE3
Column: 41598_2025_5179_MOESM13_ESM.xlsx-Supplementary_Table_3-Unnamed_135

Genes (6): PTGS2, GPX1, ALOX15, ALOX15B, GPX4, GPX2
Column: 41598_2025_5179_MOESM13_ESM.xlsx-Supplementary_Table_3-Unnamed_136

Paper: PMC12216186 (part 1 of 3)
